Source: Rummagene, which extracts columns of genes from supplementary tables. Genes are given as human symbols even where the study used another organism, and not in the table's order.

Genes (6): BDNF, CNTF, FGF2, GDNF, HGF, NGF
Column: biomedicines-12-01906.nxml-Table_10-Growth_Factor

Paper: PMC11351319
